Paper: PMC11884616
Gene lists read by software from the paper's tables and supplementary files (Rummagene). Names were converted to human gene symbols, whatever the organism studied; row order is not kept.

Column: ADVS-12-2410595-s001.docx-0-RNA_template
Genes (8): BGLAP CD86 CTSK IL10 IL6 MRC1 SPARC SPP1
